Paper: PMC11569173
Source: Rummagene, which extracts columns of genes from supplementary tables. Genes are given as human symbols even where the study used another organism, and not in the table's order.

Column: 41467_2024_54294_MOESM1_ESM.pdf-4-cDNA
Genes (10): ATF4, DDIT3, GAPDH, HSPA5, IFI27, IFI44L, IFIT1, ISG15, RSAD2, SIGLEC1
